Source: Rummagene, which extracts columns of genes from supplementary tables. Genes are given as human symbols even where the study used another organism, and not in the table's order.

Genes (11): ALK FGFR1 FGFR2 FGFR3 MBIP NRG1 NTRK1 NTRK3 PDGFRA RET ROS1
Column: main.nxml--RNA_Pool_Content
Caption: 55 hotspot regions in 20 genes including EGFR, KRAS, STK11, PIK3CA, TP53, and others (**Table 2**)  Content of the Targeted NGS DNA-Seq and RNA-Seq PanelFGFR3KRASMAP2K1METNRASPIK3CAPTENSMAD4STK11TP53

Genes (8): ABCB1 BRCA1 CDKN2A CTLA4 ERCC1 ESR1 IFNGR1 ISG15
Column: main.nxml--Unnamed_3
Caption: 55 hotspot regions in 20 genes including EGFR, KRAS, STK11, PIK3CA, TP53, and others (**Table 2**)  Content of the Targeted NGS DNA-Seq and RNA-Seq PanelFGFR3KRASMAP2K1METNRASPIK3CAPTENSMAD4STK11TP53

Genes (10): MSLN PDCD1 PTEN RRM1 TDP1 TERT TLE3 TOP1 TUBB3 TYMS
Column: main.nxml--Unnamed_4
Caption: 55 hotspot regions in 20 genes including EGFR, KRAS, STK11, PIK3CA, TP53, and others (**Table 2**)  Content of the Targeted NGS DNA-Seq and RNA-Seq PanelFGFR3KRASMAP2K1METNRASPIK3CAPTENSMAD4STK11TP53

Genes (10): ALK BRAF CTNNB1 DDR2 EGFR ERBB2 ERBB4 FBXW7 FGFR1 FGFR2
Column: main.nxml--Unnamed_5
Caption: 55 hotspot regions in 20 genes including EGFR, KRAS, STK11, PIK3CA, TP53, and others (**Table 2**)  Content of the Targeted NGS DNA-Seq and RNA-Seq PanelFGFR3KRASMAP2K1METNRASPIK3CAPTENSMAD4STK11TP53

Genes (10): FGFR3 KRAS MAP2K1 MET NRAS PIK3CA PTEN SMAD4 STK11 TP53
Column: main.nxml--Unnamed_6
Caption: 55 hotspot regions in 20 genes including EGFR, KRAS, STK11, PIK3CA, TP53, and others (**Table 2**)  Content of the Targeted NGS DNA-Seq and RNA-Seq PanelFGFR3KRASMAP2K1METNRASPIK3CAPTENSMAD4STK11TP53

Genes (14): ALK BRAF DDR2 EGFR ERBB2 FBXW7 FGFR3 KRAS MET NRAS PIK3CA PTEN STK11 TP53
Column: mmc1.xlsx-S3-Gene
Caption: Table S1. Clinicopathological Details of NSCLC Specimens Profiled by Targeted NGSTable S2. Summary of Functional Copies of DNA and RNA Determined by Preanalytical qPCR Used to Prepare Targeted NGS Libraries. Overall QC status indicates whether adequate material (≥200 amplifiable copies) was available to prepare libraries.Table S3. Summary of DNA Variants Detected Across the Cohort of 219 NSCLC SpecimensTable S4. Summary of RNA Variants Detected Across the Cohort of 219 NSCLC SpecimensTable S5. DNA-Seq Analysis of 24 FNA Smears from the BATTLE-2 Trial with Matched Analysis of a Surgical Specimen by the FoundationOne assay (“FMI Call”). PDC indicates poorly differentiated carcinoma and NEC indicates neuroendocrine carcinoma

Paper: PMC6463765
